Paper: PMC11831820
Source: Rummagene, which extracts columns of genes from supplementary tables. Genes are given as human symbols even where the study used another organism, and not in the table's order.

Column: 12917_2024_Article_4448.nxml-Table_2-Marker
Genes (5): PTPRC, ITGB1, NT5E, THY1, CD44
